Gene lists read by software from the paper's tables and supplementary files (Rummagene). Names were converted to human gene symbols, whatever the organism studied; row order is not kept.

Genes (34): SINHCAF, WDR36, BRD10, LRBA, HTR1A, MME, NUDCD3, NKX2-2, NUP160, LZIC, TMEM39A, PITRM1, GATA3, GART, CUL5, NUMB, AMBRA1, PROP1, DHX38, TDRD6, TMPRSS15, ZFX, ECE2, LRMDA, ABCC10, DDX46, HPS4, FAM199X, PDE7B, SON, SLC25A35, CIZ1, NCOR2, ESCO2
Column: 41564_2025_2119_MOESM3_ESM.xlsx-Supplementary_Table_9-Unnamed_18

Paper: PMC12488481
